Paper: PMC12067700
Source: Rummagene, which extracts columns of genes from supplementary tables. Genes are given as human symbols even where the study used another organism, and not in the table's order.

Column: 41065_2025_Article_443.nxml-Table_4-Node
Genes (7): BCL2, BCL2L1, CDC42, CDKN1A, EGFR, IGF1, IGF1R
